Paper: PMC7722056
Gene lists read by software from the paper's tables and supplementary files (Rummagene). Names were converted to human gene symbols, whatever the organism studied; row order is not kept.

Column: v1.xml-Table_1-Receptor
Genes (9): AVPR2 FSHR KISS1R MC1R MC2R MC4R PROKR2 PTH1R TSHR

Column: v1.xml-Table_2-Receptor
Genes (6): AVPR2 FSHR KISS1R MC2R PTH1R TSHR
